Paper: PMC13760069
Source: Rummagene, which extracts columns of genes from supplementary tables. Genes are given as human symbols even where the study used another organism, and not in the table's order.

Column: mmc1.docx-0-Gene
Genes (6): BCL9L, ITGB1, MMP9, PGAM1, SLC27A4, SOX4
